Paper: PMC8173288
Gene lists read by software from the paper's tables and supplementary files (Rummagene). Names were converted to human gene symbols, whatever the organism studied; row order is not kept.

Column: bmjopen-2020-044372.nxml--Item
Caption: of knowledge. The knowledge items and the possible responses to them are shown in **table 2**  Knowledge items with percentage of responsesK1K2K3K4K5K6K7K8K9K10K11K12K13K14K15
Genes (9): KRT1, KRT10, KRT14, KRT15, KRT3, KRT4, KRT5, KRT7, KRT9
